Paper: PMC12799549
Source: Rummagene, which extracts columns of genes from supplementary tables. Genes are given as human symbols even where the study used another organism, and not in the table's order.

Column: mmc1.docx-0-Gene
Genes (24): HPRT1, APRT, SLC29A1, GART, ABCC4, SLC29A2, SLC28A2, APOBEC3D, NT5C, SLC28A3, ADA, ADSS2, SLC43A3, APOBEC3C, IMPDH2, SLC28A1, ACTB, ADK, NT5E, DNMBP, ADSL, SLC29A3, GAPDH, SLC29A4
